Source: Rummagene, which extracts columns of genes from supplementary tables. Genes are given as human symbols even where the study used another organism, and not in the table's order.

Genes (14): ABCA1, APOB, CETP, HMGCR, LCAT, LDLR, LIPC, LIPG, LPA, MYLIP, NPC1L1, PCSK9, PLTP, SCARB1
Column: pmed.1003302.s018.xlsx-ST3-Locus
Caption: The summary statistics for the MR instrumental variables are available in S1, S2 and **S3**  Conditionally independent summary statistics for HDL or LDL associations used in locus-specific MR analyses.Data are from the conditional analysis of summary statistics from MVP and GLGC meta-analysis published in Klarin and colleagues [22]. CHR: chromosome; POS: base position (HG19); SNP: rsID; effect.allele: allele used for effect size estimate; other.allele: noneffect allele; effect.allele.freq: frequency of effect allele; conditional.beta: effect size estimate from conditional analysis; conditional.se: standard error of conditional effect size estimate; conditional.p: P-value of conditional effect size estimate; Locus: the HDL or LDL gene or locus for MR analysis; Trait: lipid trait used as exposure (HDL or LDL). GLGC, Global Lipids Genetics Consortium; HDL, high-density lipoprotein; LDL, low-density lipoprotein; MR, Mendelian randomization; MVP, Million Veteran Program.(XLSX)  Click here for additional data file

Paper: PMC7485834
